Source: Rummagene, which extracts columns of genes from supplementary tables. Genes are given as human symbols even where the study used another organism, and not in the table's order.

Genes (8): ACTR2, BRD1, CREBBP, DCP2, EXOC5, MORN1, ROCK1, ZNF281
Column: pone.0090885.s005.docx-0-Transcription_factor
Caption: of these transcription factors were extracted based on Biological Process classification of Gene Ontology (**Table S4**)  Functional annotation and highly co-expressed genes with the key transcription factors (PDX-1, EP300, and CREB1) governing the generation of insulin-producing cells. (DOCX)  Click here for additional data file

Genes (71): AKT2, ANK2, ATF3, ATF5, ATIC, ATM, BCL3, BRCA1, CAMK1, CAMK4, CDK5, CREBBP, CREM, CRTC1, CRTC2, DRD2, DRD3, DYRK1A, ETS1, FOXA2, GABPA, GAPDH, GLI3, GRP, HDAC1, HDAC3, HDAC4, HIPK2, IL6R, IRS1, KMT2A, LEF1, LYL1, MAML2, MAP3K1, MAPK11, MAPK9, MAPKAP1, MDM2, NCOR2, NR0B2, PIN1, PKD1, PLAGL1, POU2F3, PPP2R5C, PRKAR2B, PRKCQ, PRKCZ, PRMT1, PTGER2, PTGER4, RAPGEF3, REL, RPS6KA1, RPS6KA5, SATB1, SGK1, SIK2, SLCO2A1, SNCA, STAT4, STAT6, SUMO1, SUV39H1, TCF7L2, TDG, TGM2, TRIB3, VRK1, YY1
Column: pone.0090885.s008.xlsx-Enriched_Sub-networks-Gene_Set_Seed
Caption: PPP2R5C, POU2F3, CRTC1, SLCO2A1, SIK2, TDG, PRKAR2B, VRK1, ATF5, and PLAGL1 are in listed **Table S7**  Significant subnetworks in EP300 CREB crosstalk (Figure S1). (XLSX)  Click here for additional data file

Genes (88): ADGRB1, APOBEC3G, ARHGAP23, ARHGAP33, ATP2A2, ATP2B2, B4GALNT4, CARMIL3, CASR, CCDC85A, CELF3, CLN6, CTU2, CYP2A13, CYP2D6, DSPP, ESS2, FAM111A, FBXO44, GATA4, GJA3, GLP1R, GNAS, GRM1, GTPBP1, HIC2, HLA-DOA, HMCN2, HPS6, IQCF2, ISYNA1, KANK2, KCNQ4, KLHL31, LGR4, MAP6D1, MMP11, MORN1, MYL10, NDUFV1, NEU3, NPAS1, NR2E3, NUTM2B, NYX, OTOP2, PACSIN1, PDE3B, PDIA2, PDX1, PERM1, PHPT1, PLEKHG5, PLEKHN1, PTMS, PYGO2, RAB2A, RARA, RBM33, RCE1, REXO1, ROCK1, RPS6KA4, SAP30L, SCNN1A, SEMA7A, SEZ6L2, SLC11A1, SLC25A27, SLC66A2, SNCG, SPATA21, SYNGAP1, TAC4, TBX1, TBXA2R, TFRC, THAP3, TMEM132A, TMEM151B, TMEM184A, TMEM37, TNFRSF25, TNXB, TTC38, UBE2H, ZFPM1, ZNF777
Column: pone.0090885.s002.xlsx-coex_PDX1-Gene
Caption: EP300, and CREB1 transcription factors and their Mutual Correlation Ranks (MR) are presented in **Table S1**  Highly co-expressed genes with PDX1 transcription factor in different microarray experiments. (XLSX)  Click here for additional data file

Genes (99): ACAP2, ACTR2, ANAPC5, API5, ARFIP1, ARPC5, ASXL2, ATF1, ATF2, ATP6V1A, BICRAL, BRCC3, BTBD7, CAB39, CAPRIN1, CCNT2, CD46, CDC5L, COPA, CREB1, CTDSPL2, CTNNA1, DCP2, DDX3X, DDX42, DICER1, EPC2, EPS15, EXOC4, EXOC5, FAM117B, GAB1, GDI2, GOLGA7, GOPC, GTF2I, HOOK3, HSP90AB1, ICE2, IREB2, JAK1, KBTBD2, KMT5B, LCORL, MAP3K2, MAP3K7, MAPK1, MAPK14, MATR3, MED13, NCOA3, NHLRC2, NR2C2, PBRM1, PCNX1, PIAS1, PICALM, PIK3C2A, PIKFYVE, PKN2, PPP4R3B, PRP4K, PSEN1, PSPC1, PUM2, PWWP2A, RAB5A, RBM48, RHOA, RPAP3, RSBN1, RSBN1L, SCYL2, SNAP23, SP1, SP3, SPTLC1, SRPK2, SRSF1, SS18, STIP1, TAB2, TASOR, UBR1, UBR2, UBXN4, UEVLD, USP33, VAMP3, VEZF1, WAC, WASHC4, XRN2, YTHDF3, YWHAZ, ZBTB44, ZNF146, ZNF148, ZNF518A
Column: pone.0090885.s004.xlsx-coex_list_CREB-Gene
Caption: and their Mutual Correlation Ranks (MR) are presented in Table S1, Table S2, and **Table S3**  Highly co-expressed genes with CREB transcription factor in different microarray experiments. (XLSX)  Click here for additional data file

Genes (99): AFF4, AFTPH, AMBRA1, ANKHD1, ANKRD11, ARID4A, ARID4B, ASH1L, ATXN1L, BCOR, BRD1, BRD4, CCDC186, CHD1, CHD6, CHERP, CREBBP, CRKL, CUX1, CWC25, DYRK1A, EIF4ENIF1, EP300, FAM222B, FBXO11, FBXO33, FOXO1, GPATCH8, HERC1, HIPK1, HMGXB4, JADE1, JMJD1C, KANSL1, KAT6A, KDM2A, KLF13, KMT2C, KMT2E, KPNA6, LCOR, MARF1, MECP2, MED13L, MIDEAS, MTMR3, MYSM1, NAA16, NUP50, PDPK1, PHACTR4, PHF12, PHF3, PRRC2C, PUM1, RANBP2, RAPGEF6, RB1CC1, RBBP6, RC3H1, REL, SCAF8, SEC16A, SEC63, SECISBP2L, SETD1B, SETD2, SF3A1, SIRT1, SKI, SLTM, SNRNP200, SON, SP2, SPEN, ST3GAL1, TET3, TGOLN2, TMEM170A, TNRC6A, TNRC6B, TOB2, TUT7, UBXN7, USF3, USP37, USP42, VEZF1, WAC, WIPF2, XIAP, YTHDC1, ZBTB2, ZFX, ZNF281, ZNF3, ZNF37A, ZNF430, ZNF654
Column: pone.0090885.s003.xlsx-coex_list_EP300-Gene
Caption: CREB1 transcription factors and their Mutual Correlation Ranks (MR) are presented in Table S1, **Table S2**  Highly co-expressed genes with EP300 transcription factor in different microarray experiments. (XLSX)  Click here for additional data file

Paper: PMC3948699
